Gene lists read by software from the paper's tables and supplementary files (Rummagene). Names were converted to human gene symbols, whatever the organism studied; row order is not kept.

Genes (17): AFMID ARC ARMC10 ART4 CUX2 DGKG DOK7 GRAMD1B HIVEP3 LALBA PCNX3 PLN PRODH RERGL SGCA SUSD5 TFF1
Column: 13058_2023_1677_MOESM1_ESM.xlsx-Table_S10-Table_S10_Differentially_expressed_genes_in_breast_tissue_with_either_high_OTU_average_or_low_OTU_average_bacterial_abundance
Caption: study cohort consisted of 403 cancer-free women and 76 breast cancer (BC) patients (Table **1**)  Additional file 1. Tables including sample annotations and raw data

Genes (14): ATP2B2 CHST1 CLGN GBGT1 HDAC4 HGD ICA1 KRT16 NKX3-1 PROS1 S100A8 SDK1 SFTPA2 SLC30A2
Column: 13058_2023_1677_MOESM1_ESM.xlsx-Table_S10-Unnamed_5
Caption: study cohort consisted of 403 cancer-free women and 76 breast cancer (BC) patients (Table **1**)  Additional file 1. Tables including sample annotations and raw data

Genes (212): ABCC1 ACE ACE2 ADAMTS10 ADAMTS16 ADH4 ARFRP1 ARL17A ARPP21 ASIC1 ATP11A AZIN1 BDKRB2 BGN BICC1 BLOC1S1 BMI1 BMP7 BORCS8 BRSK1 C12orf60 C2orf15 C3 C4A C9orf85 CACNA1G CACNA1H CACNB4 CADM3 CALN1 CARD19 CCDC126 CCDC127 CCNG1 CD109 CDC6 CDH11 CDT1 CENPF CFAP68 CGREF1 CHEK1 CHIT1 CHRM3 CIITA CLIP3 CNTN1 COL14A1 COL27A1 COMP CORIN COX7A2L CTLA4 CYP39A1 DCX DHX57 DLX3 DUT DYNLRB1 EEIG2 EGR2 EIF1B EIF2S3 EIF4A2 EMILIN1 EPHB3 FAIM2 FAM216A FAM81A FDCSP FMO1 FNDC10 FOLH1 FOXO3B FXR1 FZD2 FZD7 GALNT5 GAMT GAREM1 GAS7 GDA GGT5 GIMAP5 GJA1 GLT8D2 GNL3L GPSM2 GRIA3 H4C3 HEPH HINT1 HLA-DMB HMCN2 HMGCLL1 HP HPSE2 HS6ST3 IGBP1 KCNA2 KCNB2 KIAA1549L KLF12 KLHL8 KLK1 KLK14 L1CAM LAMC3 LENG8 LGR5 LRRC17 LRRC37A LRRTM4 MACF1 MAP1B MARCO MASTL MATN2 MKI67 MRC2 MVP MXRA5 NARF NARS2 NBN NCKAP5 NCMAP NDNF NEK4 NOTCH3 NSA2 NSMF NTRK3 OLFML2A OLR1 ORC6 ORMDL1 OXGR1 OXLD1 P2RY1 PANK1 PCBP2 PCDHB8 PDCD6 PFKM PFN2 PILRB PLXDC1 PPIL3 PRG4 PRKAR1B PRKDC PSMA6 PTGFR PTHLH RAB3D RAD21 RANBP1 RASL10A RGS11 RIMBP2 RMI2 RP1 RPL23 RPL27 RPS25 RPS6KA4 RPS7 RSPO1 RYK SCD SCUBE3 SERPINB8 SH3PXD2B SLC2A12 SLC38A3 SLC8B1 SMIM26 SOX8 SPHKAP SPTSSB SRSF9 ST8SIA2 STMN2 SYT7 TACR1 TAF1B TBCA TCN1 TFF1 TIGIT TIMM23B TIMM9 TMEM108 TMEM130 TMEM260 TNFAIP2 TOP2A TOP2B TP53I11 TRIM66 TRRAP TSHZ3 VASH1 VASH2 VEZT WASF1 WDR31 WDR97 YJU2B ZFAND6 ZNF711
Column: 13058_2023_1677_MOESM1_ESM.xlsx-Table_S10-Unnamed_10
Caption: study cohort consisted of 403 cancer-free women and 76 breast cancer (BC) patients (Table **1**)  Additional file 1. Tables including sample annotations and raw data

Genes (41): ABHD17B ACRBP ACSBG1 ADAMTS19 ALDH1A2 ARSK ATG16L2 C18orf54 CORIN CSN2 D2HGDH EDRF1 EFCAB13 EOLA2 FREM2 GOLGA5 GOSR2 GRAP2 INSC IPO8 ITPR2 KCNB2 LALBA MAP3K7CL MAPK8 MARCO NBPF1 NEMP1 PCMTD2 PLA2G4C RBL1 RBM3 RMP64 RNF220 SEZ6L SULT1C3 TBC1D4 THAP2 TUBB1 UFSP2 VRK3
Column: 13058_2023_1677_MOESM1_ESM.xlsx-Table_S10-Unnamed_15
Caption: study cohort consisted of 403 cancer-free women and 76 breast cancer (BC) patients (Table **1**)  Additional file 1. Tables including sample annotations and raw data

Genes (150): ABCC1 ACE AGTRAP ARFRP1 ARL17A ASIC1 ATP11A AZIN1 BDKRB2 BGN BHMT BICC1 BLOC1S1 BMI1 BORCS8 C12orf60 C2orf15 CADM3 CARD19 CCDC127 CCNG1 CD109 CDH11 CHEK1 CHIT1 CHRM3 CLGN CLIP3 CNTN1 COMP CORIN COX7A2L CSN2 CYP39A1 D2HGDH DHRS1 DHX57 DNAJB11 DUT DYNLRB1 EIF1B EXOG FAM216A FAM81A FBXL4 FOLH1 FOXO3B FXR1 FZD2 GAREM1 GAS7 GDA GGT5 GLT8D2 GRIA3 GTPBP2 H4C3 HERC2 HLA-DMB HMCN2 HSD11B2 IGBP1 KIAA1549L KLF12 LENG8 LGR5 LRRC17 LRRC37A MACF1 MAP1B MAPK8IP1 MARCO MASTL MATN2 MRC2 MVP MYO1E NAA38 NDNF NEK4 NLGN3 NRXN1 NSA2 NSMF NTRK3 NUDT18 OLFML2A OXLD1 P2RY1 PCBP2 PCDHB8 PDCD6 PET100 PFN2 PI4KA PILRB PLXDC1 PLXNA3 PPIL3 PRG4 PRKAR1B PSMA6 PVR RAB3IL1 RAD21 RANBP1 RASL10A RMI2 RNF181 RPL23 RPL27 RPS15A RPS6KA4 RYK SCAMP5 SCD SCUBE3 SEC16A SERPINB8 SH3PXD2B SIGLEC15 SLC26A6 SLC2A12 SLC2A5 SLC8B1 SLC9A2 SMIM26 TAF1B TCN1 TIMM23B TIMM8B TM9SF1 TMC5 TMEM108 TMEM256 TMSB15A TP53I11 TRIM66 TRRAP TSHZ3 TUBA1C UGT2B28 VASH1 WDR31 WDR45 YJU2B ZFAND6 ZNF264 ZNF469 ZNF711
Column: 13058_2023_1677_MOESM1_ESM.xlsx-Table_S10-Unnamed_20
Caption: study cohort consisted of 403 cancer-free women and 76 breast cancer (BC) patients (Table **1**)  Additional file 1. Tables including sample annotations and raw data

Paper: PMC10332106
